Paper: PMC6615718
Source: Rummagene, which extracts columns of genes from supplementary tables. Genes are given as human symbols even where the study used another organism, and not in the table's order.

Column: cmar-11-6229.nxml--Upregulated_genes_in_BYL719-resistant_cell_lines
Caption: lines. In particular, four mutations were identified in GIST48-R cells and six in GIST48B-R (**Table 2**)  Acquired mutations in BYL719-resistant GIST cellsGeneDCHS1EEF2KMTFRYPDGFBRARS2SYT14
Genes (46): NOP53 TRIB1 FOXP2 CCDC181 PSAT1 TBC1D2B HUNK LMO4 SFRP1 CHAC1 LGI2 CALB2 ANXA3 SEMA3C PDE3B PROCR DAAM2 TNFRSF19 SAMD12 DSG2 BST2 IGSF3 EGR1 GLRB ICA1 GPC3 ADD2 TBC1D8B LAMP3 RAB3IP MAL2 CLMN DOCK9 ASNS SNX10 TNFSF10 ARRB1 FOS JUNB ACSM3 LXN TNFAIP8 PRIMA1 GAB2 TAFA4 PDE5A

Column: cmar-11-6229.nxml--Unnamed_4
Caption: lines. In particular, four mutations were identified in GIST48-R cells and six in GIST48B-R (**Table 2**)  Acquired mutations in BYL719-resistant GIST cellsGeneDCHS1EEF2KMTFRYPDGFBRARS2SYT14
Genes (6): EEF2KMT FRY DCHS1 RARS2 SYT14 PDGFB
